Gene lists read by software from the paper's tables and supplementary files (Rummagene). Names were converted to human gene symbols, whatever the organism studied; row order is not kept.

Genes (7): IL13, AKT1, GAPDH, CEBPB, IL4, IL10, IL5
Column: mmr-32-01-13569.nxml-Table_II-Gene

Paper: PMC12117527
